Source: Rummagene, which extracts columns of genes from supplementary tables. Genes are given as human symbols even where the study used another organism, and not in the table's order.

Genes (447): AADAT, AAK1, ABCA2, ABCG5, ACADSB, ACBD7, ACKR5, ACLY, ACO1, ACVR1B, ADAM20, ADCK1, ADCY2, ADCY9, ADORA2A, ADPRH, AFF4, AGMO, AGPAT5, AIG1, AKAP8L, ALAD, ALDH8A1, ALG3, ALG6, ALKBH8, ALOX12, ANAPC4, AQP8, ARHGAP39, ARHGEF26, ARMC8, ARMCX1, ARSK, ARTN, ASAH2, ASCC2, ATP13A3, AUNIP, B3GNT8, BCL2L10, BCS1L, BEND6, BKGD, BLOC1S6, BMP7, BMPR1B, C17orf100, C1orf162, C1orf167, C2CD3, C2CD5, C4BPB, CACNA1D, CACNA2D4, CALU, CAST, CCDC120, CCDC159, CCDC169, CCDC174, CCN4, CCR4, CCSER1, CD302, CD3G, CD7, CD81, CELF2, CENPC, CEP295NL, CHMP5, CHMP7, CHRNA7, CIMAP2, CIP2A, CMA1, CNPY4, CNR2, COA1, COL5A3, COL6A3, COTL1, CPT1C, CREB3L4, CREBL2, CRELD1, CRY2, CSMD1, CTAGE9, CXCR6, CXXC5, DAXX, DCTN3, DERL3, DNAAF2, DNAAF5, DNAJB7, DNAJC1, DNM3, DOCK7, DOK7, DONSON, DPYSL2, DRG2, DTX2, DUS3L, DYNC1LI1, EIF3CL, ENDOD1, ENY2, EPCAM, EPM2A, ERFE, FAM117A, FAM120C, FANCM, FBXL4, FBXL8, FBXO21, FBXO27, FBXO42, FBXO7, FCRL6, FDXACB1, FERMT1, FILIP1L, FLNB, FOXN2, FPGT, GAB2, GARNL3, GATA6, GCNT4, GEM, GHITM, GHRL, GLIS2, GM2A, GMPPB, GNB1L, GNB4, GNG5, GNL2, GOLPH3, GOT2, GPATCH8, GPHRB, GPKOW, GPR65, GPRC5B, GSTO1, GTF2E2, GTF3C4, HABP4, HDAC2, HERC3, HHIP, HID1, HIF3A, HINT1, HIRA, HMCES, HOXD4, HSPA6, ICAM1, IGF2R, ING2, INO80, INPP5F, JAK2, JAKMIP1, JMJD6, KAT7, KATNAL1, KBTBD11, KBTBD3, KBTBD4, KCNJ10, KCNJ13, KCNJ16, KCTD11, KCTD14, KDM7A, KIF26B, KIF5A, KIN, KLC1, KLF8, LARP4, LCA5, LDAH, LILRA4, LITAF, LLGL2, LMBRD1, LNPK, LOX, LRRC2, LRRC39, LRRC41, LTBP2, MAOB, MAPT, MARCKSL1, MAVS, MCM4, MELK, MFSD8, MGME1, MMUT, MRPL36, MRPL4, MRPL46, MS4A2, MSRB2, MTCP1, MTTP, MVK, MXRA8, MYH10, MYNN, MYO16, NACC1, NAP1L3, NASP, NBPF26, NBPF6, NDC1, NDN, NEDD8, NEUROD1, NLRP6, NOP9, NR1I3, NUDT7, OGDHL, OLFM1, OR2A7, OTULINL, PACC1, PADI2, PAK2, PARD6A, PARP1, PCBD2, PCDH11Y, PCMTD2, PCNT, PCTP, PDCD5, PDCD6, PEX11B, PEX5, PGAM5, PGBD2, PGM2, PHF12, PHF19, PIGS, PIGU, PIRT, PKM, PLA2G12B, PLD2, PLEK2, PLEKHG6, PLPPR2, PLSCR1, PNMA8B, POLK, POLR1H, PON1, PPP3CB, PPP4C, PRAM1, PRCP, PRMT6, PRR7, PSMB10, PSMB4, PSMD13, PSORS1C1, PTGER3, PTGR1, PTPN22, PUM2, PWWP2B, PYGO1, R3HCC1L, RAB4B, RAB6A, RABEP2, RAC3, RAD52, RBM27, RBM28, RBMS1, RCC1L, RCL1, RECQL, REXO1, RIPK1, RIPOR2, RNF145, RPS15A, RPS25, RPS5, RYBP, RYR2, SAMD8, SAPCD1, SBNO2, SCAF4, SCAF8, SCNM1, SDR42E1, SELENBP1, SEMA5B, SENP7, SEPTIN4, SERPINB9, SERPINE2, SETMAR, SHTN1, SLBP, SLC16A13, SLC29A4, SLC30A7, SLC33A2, SLC35A3, SLC35E2B, SLC46A1, SLC46A3, SLC9A9, SMAD5, SMURF1, SNRPA, SNRPD2, SNX18, SOCS3, SORCS1, SP3, SPAG4, SPATA2L, SPEF2, SRCIN1, STAP2, STARD8, STEAP3, STRAP, STX10, SUGP1, SVOPL, TAF10, TARS3, TAX1BP1, TBC1D2, TBCEL, TBL1X, TCL1A, TFAP2E, TFF2, TGM2, TGOLN2, TIMELESS, TLCD4-RWDD3, TM4SF20, TM9SF1, TMEM126A, TMEM134, TMEM160, TMEM200C, TMEM209, TMEM59, TMPO, TMSB15B, TMX3, TNFRSF1B, TNKS, TPM2, TPO, TPP2, TRAPPC6A, TREM1, TRIM11, TRIM3, TRIP4, TRMU, TRPV6, TRUB1, TSTD3P, TTC31, TTK, TTN, TUG1, TXLNB, UBE2G1, UBE2Q2, UBL5, UBOX5, UBR7, UBXN11, UGT8, UQCRC1, USHBP1, VASH1, VEGFC, VPS33A, VPS9D1, WDR37, WDR45B, WDR91, WSCD1, WWP1, ZBTB12, ZBTB5, ZC3H12B, ZCCHC18, ZDHHC4, ZFP3, ZKSCAN7, ZMYND11, ZNF302, ZNF319, ZNF461, ZNF469, ZNF506, ZNF514, ZNF554, ZNF593, ZNF649, ZNF668, ZNF678, ZNF708, ZNF710, ZNF747, ZNF771, ZNF775, ZNF787, ZNF835, ZNF841, ZNF880, ZNFX1, ZPR1, ZRANB1, ZYX
Column: jciinsight-9-168988-s061.xlsx-Sheet1-Gene_11

Genes (452): AAAS, ABCA1, ABCA13, ABHD3, ACKR3, ACKR4, ACSS1, ACYP2, ADAMTS7, ADH6, AFG2A, AGBL2, ALG10, ALMS1, ALS2, ALX3, ANGPTL3, ANKRA2, ANKRD11, ANXA13, AP1G2, APOC2, APOE, AREG, ARHGAP1, ARHGAP4, ARHGAP44, ARHGAP6, ATAD1, ATG5, ATP9A, BARX2, BBS1, BCAP29, BCAS3, BCDIN3D, BCL2L11, BDP1, BHLHE40, BMI1, BRI3, BRK1, BTK, BUD13, C14orf132, C1orf53, C2orf68, C5orf52, CACNA2D1, CAMK2G, CAMTA2, CAPN7, CARNS1, CBL, CBLN3, CBX2, CCDC134, CCDC137, CCDC24, CCL8, CCR7, CD3E, CD40, CDADC1, CDH19, CDIPT, CEP192, CEP68, CEP72, CEP85, CFAP126, CHGA, CHRNA10, CIDEC, CIZ1, CKS1B, CLASRP, CLCA2, CLDN3, CLEC17A, CMTR2, CNN3, CNOT6L, COA5, COMMD3-BMI1, COPB2, CORO7, COXFA4L3, CPNE3, CPQ, CREB5, CRYBG2, CSDE1, CXCL12, DAB2IP, DACT1, DCUN1D2, DEK, DFFA, DNAH5, DNAJB14, DNAJC11, DNASE1L1, DNASE1L2, DNM2, DRD5, DSCC1, DTD1, DYRK1A, EEF1B2, EEIG1, EFCC1, EFR3A, EHD1, EIF2B3, EIF3G, EIF3I, EIF4A1, ELMO1, EPS8, ERBB4, EVA1A, EXOSC4, EXOSC6, FAHD1, FAM111A, FAM187A, FAM227A, FAM43A, FAM8A1, FARP1, FARSA, FASTK, FBLN1, FBXL15, FBXL22, FBXW11, FCGR3B, FDX2, FES, FH, FHL1, FKTN, FOXJ2, FRRS1, FTO, GADD45B, GALNT4, GBP1, GDPD5, GEMIN2, GGT1, GGT7, GIGYF2, GIMAP1-GIMAP5, GIMAP8, GINS3, GLB1L2, GLRB, GNPDA2, GNPTAB, GOLGA3, GOLGA6L4, GON7, GPANK1, GPC3, GPR141, GRM6, GTF2A1, GTF2H3, GUCA1B, H1-3, H2BC21, H3C12, HAT1, HCAR2, HDAC3, HELLS, HIF1AN, HILPDA, HOPX, HSPB1, HSPB8, HYPK, ID1, IER5L, IHO1, IKZF2, IL10, INTS7, IRAK1BP1, IRF7, IRS1, ITCH, ITGA7, ITGB4, ITGB7, ITIH5, ITM2B, JAG1, JAK3, KCMF1, KCNC4, KIAA0753, KIAA0930, KIAA1191, KIAA1755, KIF13B, KLRC3, KRABD1, KRCC1, KREMEN2, KRT1, KRT17, L3HYPDH, LAMP2, LGI1, LIPH, LRP8, LRRK1, LUM, LY75-CD302, LYN, LYSET, MAP3K21, MB21D2, MC1R, MCUB, MED10, METRN, METTL8, MIEN1, MRC1, MRPS9, MT-ND5, MT-ND6, MT1A, MTARC2, MYBPC1, MYLK4, MYO5A, NAA35, NAB1, NAE1, NBDY, NCKAP5, NDUFA1, NDUFA10, NFXL1, NID1, NPY, NRAS, NRBP1, NSMAF, NT5DC4, NUDT18, NUDT3, NUTM2B, PANK4, PBK, PCDH18, PCDHA4, PCDHB10, PCK1, PDLIM2, PDPK1, PDZD4, PHACTR1, PHKB, PHRF1, PIF1, PIGZ, PIM1, PLA2G4A, PLBD2, PLEC, PLOD1, PNPLA2, POLR2A, POLR3F, POSTN, PPFIA3, PPM1H, PPM1J, PPP1R14A, PPP1R3G, PPP2R2B, PPTC7, PRELID1, PRICKLE2, PRICKLE4, PRKACB, PRKAR2A, PRNP, PRSS8, PRUNE1, PSPC1, QRFP, RAB31, RABAC1, RANGRF, RBFOX3, RBM23, RCN3, RDH13, REL, RFC2, RHOB, RHPN2, RIC3, RIMBP3C, RNASEL, RNF180, RNF32, RPL15, RPL17, RPLP1, RPN2, RPS12, RPS27, RRP1, RSBN1, RTN4RL1, RUNDC3B, RUSC1, SART1, SAV1, SBF2, SCAI, SCRG1, SEC11C, SELENOK, SEMA4F, SERF2, SERTAD1, SGCB, SGO2, SH2B2, SHMT2, SHQ1, SIGLEC9, SIRT2, SKP1, SLC16A3, SLC16A4, SLC17A9, SLC25A12, SLC25A16, SLC25A23, SLC25A34, SLC30A10, SLC38A2, SLC38A5, SLC43A3, SLC6A9, SLC7A6OS, SLPI, SLX1B, SMAD9, SOX5, SPCS2, SPNS2, SPRED2, SRPX, SRSF2, STK17A, STK32C, STRADB, STYK1, SULT1A4, SUPT5H, SVIP, SYT8, SYTL5, SYVN1, TACR2, TADA2A, TBCB, TBX21, TERF1, TESK1, TGDS, TICAM2, TIMM44, TIMM8B, TMCC1, TMEM106B, TMEM14C, TMEM183A, TMEM230, TMEM250, TMEM253, TMEM44, TMEM50A, TMEM50B, TMSB4Y, TNMD, TNPO3, TOM1, TOMM34, TOMM40L, TOPBP1, TP53RK, TPSD1, TRAF2, TRIM40, TRIM56, TRIP11, TSEN34, TSN, TSPAN15, TTC32, TTLL11, TXNDC16, TYW3, UBE2QL1, UBL4A, UBL7, UCK2, UGT1A4, VMP1, VPS4B, VWF, WDR18, WFIKKN1, XAB2, YPEL1, YWHAG, ZBTB18, ZDHHC13, ZDHHC24, ZFAND6, ZFAT, ZG16, ZNF106, ZNF142, ZNF202, ZNF28, ZNF280D, ZNF335, ZNF410, ZNF432, ZNF439, ZNF460, ZNF501, ZNF639, ZNF696, ZNF774, ZNF776, ZNF780B, ZNG1E, ZNRF1
Column: jciinsight-9-168988-s061.xlsx-Sheet1-Gene_12

Genes (448): ABCD2, ABHD17C, ABHD8, ACAD8, ACAP1, ACSF2, ACSS2, ACTR6, ACTR8, ADAM23, ADAMTS9, ADARB2, ADGRV1, ADIRF, ADSS2, AFAP1, AGPAT3, AGTRAP, AKR7A3, ALPG, AMACR, ANAPC1, ANAPC13, ANGPTL6, ANKRD24, ANKRD40, ANKRD62, ANKRD65, AP2A2, APEX1, APP, APPBP2, ARFGAP1, ARHGAP24, ARHGEF1, ARID1B, ARL8B, ARPC1B, ASCL2, ATF1, ATP5MG, ATP6V1C2, B3GALT1, BANP, BCKDK, BCL9, BST1, BUB1, BZW1, C19orf12, C1orf116, C2orf72, C6orf47, C6orf62, C9orf40, CA9, CAB39L, CAMK2A, CARD14, CASK, CASP10, CBX5, CCDC122, CCDC149, CCDC28B, CCDC61, CCT7, CD99L2, CDK15, CDK5RAP1, CDKN1C, CEP112, CEP152, CEP170, CEP78, CEP95, CFAP69, CFAP92, CHKB, CHRDL2, COL16A1, COPA, CUEDC2, CXADR, CXCL8, CYFIP1, DBI, DBT, DCC, DCLRE1A, DCUN1D1, DDX11, DECR1, DENND4A, DENND5B, DEPDC5, DERL1, DHX9, DLG5, DMAC2L, DNAH2, DNAJC30, DOCK3, DORIP1, DPH1, DPM1, DPY19L3, DPY19L4, DZANK1, ECI1, EDEM3, EEF1E1, EGFR, EIF2B1, ELAC2, ELP1, EMC4, ENTREP3, EPB41L2, EPHX2, ERC2, ERLEC1, ERLIN1, ERVFRD-1, ESYT3, EZH2, FABP2, FAM120AOS, FAM184B, FAM227B, FAM228B, FAM241A, FASTKD5, FAXDC2, FBXO31, FFAR4, FGFBP1, FMC1-LUC7L2, FMO3, FRMD5, FRY, FSD1, FSD1L, GADD45A, GALNT6, GALR1, GAPVD1, GDE1, GEMIN6, GLRA2, GLRX5, GMPR, GPR119, GPSM3, GRN, GSTA4, GTF2H2, GZMM, H2AX, H2AZ1, HAND2, HES1, HES6, HFE, HLA-DRA, HOXA11, HOXD9, HSD17B2, HSFX1, HSPA2, HSPH1, HYCC1, IDH3A, IFIT5, IGFBP4, IL18, IL1R2, IL7R, INAFM1, ING1, INSYN1, IP6K1, IPO9, ITGA8, ITGB6, ITK, ITPK1, JCAD, KAT5, KCNJ6, KCTD3, KIF11, KIF17, KLC2, KLHDC9, KLK10, KMT2B, KRTAP5-2, L3MBTL1, LCN10, LGALS8, LIN7B, LMBR1, LMTK2, LRRC19, LRRC8C, LYRM1, LYRM7, MACROH2A2, MAF, MAGEF1, MAGI3, MAN2A1, MANBA, MAP4K3, MDGA1, MECP2, MED13, MED16, MEGF11, MEIS3, METAP2, MICAL2, MOB2, MPZ, MRNIP, MRPL19, MTFR1, MUC17, MUC2, MUC6, MYO19, NAA16, NCF4, NCR3LG1, NDUFB8, NECTIN1, NFIL3, NICOL1, NKAIN3, NLRP11, NME6, NMNAT1, NPTX2, NR1D1, NRAP, NSMCE3, NUP155, ONECUT2, OSBP, OTUB1, OXGR1, P2RX5, PABPC4, PAK1IP1, PALM, PAQR5, PAX5, PAXIP1, PCDHB14, PCDHGC5, PCLAF, PDCD2, PDZD2, PEX12, PEX6, PGP, PHF2, PHIP, PHKG2, PIGK, PIK3C2G, PIK3CA, PINX1, PIP4K2B, PLIN5, PPP2R2D, PRMT5, PRPH2, PRRC2C, PSMD9, PSPN, PTCD3, PTPN1, PTRH2, PTTG1IP, PUS10, RABL2A, RALBP1, RALY, RBCK1, REEP4, RERG, RFTN1, RFXAP, RGPD4, RHOQ, RIC8A, RIN2, RINT1, RMDN2, RNF212, RNMT, ROCK1, RORC, RPL18A, RPL26, RPL30, RPL7, RPS4X, RRN3, RTF2, RTRAF, RUBCN, RUFY1, RUNX1, RUSC2, RYK, SAA1, SACK1H, SAMD5, SCARA5, SCG5, SEC31B, SEC63, SEL1L3, SELENOP, SENP5, SEPTIN5, SERPINI1, SFTPA2, SIKE1, SLC25A25, SLC25A26, SLC26A2, SLC35D2, SLC38A9, SLC48A1, SLC5A9, SLC7A6, SLC9D1, SLX4IP, SMIM15, SMIM24, SMLR1, SND1, SNRPD3, SNRPF, SNX7, SPATA18, SPATA25, SPATA33, SPATA46, SPINT2, SPRY2, SPSB2, SPTBN2, SPTY2D1, SQLE, SSTR2, STXBP1, SYT4, TAF4, TBC1D12, TBC1D7, TC2N, TCTN3, TDRP, TECPR2, TESPA1, TGIF2, TGM1, THAP11, THBS3, THOC6, TIGD7, TIMM10, TMA7, TMCC3, TMCO1, TMED4, TMEM132C, TMEM150A, TMEM169, TMEM265, TMEM41A, TMEM69, TMPRSS6, TMUB1, TOMM40, TOMM5, TP53INP2, TRA2A, TRABD, TRAM2, TRIM13, TRIM31, TRMT10C, TRPC6, TSLIG2, TSSK4, TTC21B, TTPAL, TXNDC5, UBE2E3, UBE3C, UBLCP1, UQCC1, UQCRC2, USO1, USP3, USP35, UTP11, VASH2, VPS52, WBP2, WDR24, WDR46, WNK1, WWP2, XPNPEP3, YBX1, YWHAQ, ZBP1, ZCCHC24, ZER1, ZFP36, ZFPL1, ZFYVE16, ZNF100, ZNF197, ZNF2, ZNF214, ZNF224, ZNF251, ZNF256, ZNF440, ZNF511, ZNF549, ZNF577, ZNF600, ZNF614, ZNF786, ZNF844, ZNF90, ZSCAN29, ZUP1, ZWINT
Column: jciinsight-9-168988-s061.xlsx-Sheet1-Gene_13

Genes (449): ABCB7, ABHD13, ABLIM2, ABRA, ACTG2, ADAM9, ADCYAP1R1, ADH1C, AHI1, AKT2, ALG13, AMER3, AMIGO3, ANKRD18A, ANKRD50, ANXA2, AP3M2, AP3S1, ARAP1, ARHGAP42, ARMCX3, ARPC1A, ASAP1, ASB7, ASPHD1, ATIC, ATL1, ATP5IF1, ATP5MC3, ATP9B, B4GALNT2, B4GALNT3, BCL2L2-PABPN1, BCL7A, BCL7B, BLTP3B, BMP8A, BTBD10, C10orf143, C11orf42, C15orf40, C17orf113, C1GALT1, C1QB, C1QC, C1QTNF12, C1orf122, C9orf78, CAPNS1, CAPRIN1, CAPZB, CATSPER2, CATSPERT, CCDC163, CCDC170, CCDC28A, CCDC68, CCDC74B, CCNB2, CCNJ, CCNL2, CCNT1, CCNY, CD101, CD1C, CD207, CDC26, CDH26, CDS1, CENPH, CEP89, CFP, CHAC1, CHD2, CHFR, CHRAC1, CLDN4, CLDND1, CNKSR2, CNOT10, COL11A2, COL28A1, COL5A1, COLQ, CORO1B, COX5B, CP, CREB1, CSRP2, CYB5R3, CYP4X1, DACT2, DAZAP1, DBNL, DCUN1D4, DDI2, DDR1, DDR2, DENND4C, DHX57, DHX8, DNAJC25-GNG10, DNMT3B, DOP1A, DQX1, DSG3, DTNB, DUS4L-BCAP29, DUSP14, DUSP4, DYNC2H1, ECSIT, EFNB2, EFTUD2, EGLN1, EGR3, ENOSF1, ENOX1, EPS8L3, ERAP1, ETFB, FAF2, FAM161B, FAM241B, FANCF, FBF1, FBXW7, FCHO2, FCRL4, FDFT1, FEM1B, FGD2, FLI1, FOXJ1, FRMD4B, FRS2, FSCN1, FTCDNL1, FUT6, FYTTD1, GALNT5, GATB, GATC, GGCT, GIPC1, GLCE, GLYR1, GOLGA8H, GPAA1, GPAM, GPATCH1, GPBP1, GPD2, GPER1, GPRC5C, GSS, H1-2, H3C7, HAUS6, HDGF, HNRNPF, HPRT1, HSPA13, HSPA1L, HSPA8, HUNK, IBA57, IBTK, IFITM1, IFT56, IL15RA, IL17RB, IL1B, IL32, IPCEF1, IPO4, IRF2BP1, ISG15, ISL1, ISOC1, ITGA9, ITSN1, JAG2, JAKMIP3, JAM3, KAT2B, KCNA2, KCNK10, KGD4, KIAA0825, KLB, KLHL8, KLK3, KLRB1, KYAT3, LANCL2, LASP1, LBHD1, LEPR, LGI4, LHFPL2, LMF1, LRCH1, LRFN5, LRIT2, LRRC37A, LRRC3B, LRRC46, LRRC57, LRRCC1, LRRFIP2, LTBP3, LUC7L, LY86, MACROD1, MAP3K3, MAP4K1, MAP7D2, MAPK14, MAPK6, MAPKAP1, MAPKAPK2, MARCHF9, MDP1, MED11, MED12L, METTL21A, MGRN1, MICAL3, MID1IP1, MIDN, MIGA1, MILR1, MOCS2, MPZL2, MT3, MTAP, MTSS2, MVP, MYO1B, MYORG, N4BP3, NCLN, NCOA2, NDFIP1, NDUFAF4, NDUFV3, NELL2, NENF, NHERF2, NHS, NISCH, NKIRAS2, NKTR, NLGN4X, NLRX1, NME7, NOA1, NPFF, NPIPA2, NSG1, NUP54, NUP98, NUSAP1, OAZ3, OBSL1, OGFOD2, OPLAH, OPN3, OVGP1, P4HTM, PAPLN, PCDHB11, PCDHGA2, PCDHGA6, PDE10A, PF4, PGBD1, PHF13, PIK3C2A, PIK3R3, PINK1, PINLYP, PKLR, PLAU, PLEKHB1, PLEKHB2, PLGRKT, PLK3, PLPP5, PLXDC1, PNPO, POFUT1, POU2AF2, POU2AF3, PPARA, PPFIA4, PPIL3, PPM1M, PPP2R3A, PPP4R1, PQBP1, PRELID3B, PSMD7, PTAR1, PWWP2A, PWWP3A, QARS1, RAB3B, RAD1, RAD51, RBM41, RCC2, RETREG1, RFWD3, RGMA, RGS4, RHOD, RNASEH2C, RNF141, RNF19A, RNF31, RPLP2, RPS3, RREB1, RRM2, RTN4, RTN4IP1, RYR3, SAMD15, SAMM50, SAP25, SATB2, SCD, SDHAF3, SEC24C, SELENON, SEPHS1, SERINC3, SFXN3, SGSH, SIRPB2, SIRPG, SIRT5, SLC16A7, SLC22A15, SLC22A3, SLC24A3, SLC30A6, SLC35E1, SLC37A3, SLC39A9, SLC41A1, SNUPN, SOX7, SPATA7, SPG21, SRGAP2B, ST3GAL5, ST7, STAT6, STC2, STRN3, STX1A, STYXL1, SULF1, SURF6, SUSD2, SYN3, SYNE1, SYTL1, TADA1, TAFA2, TBC1D31, TCEAL1, TENM3, TFIP11, TGM3, TIFAB, TIGD4, TLE2, TLE5, TLL1, TLL2, TLR10, TM2D1, TMEM167A, TMEM179B, TMEM68, TMEM86A, TOM1L2, TOX3, TRAFD1, TRIAP1, TRIM59, TSHZ2, TSPAN32, TSR1, TST, TTC23, TTC7A, TTC8, TTYH1, UBR1, UQCC3, UTP6, VAMP3, VAPA, WARS1, WARS2, WASF1, WDR5B, WDR7, WDR83OS, WRAP53, XDH, XPA, YEATS2, YY2, ZBTB26, ZBTB35, ZBTB6, ZBTB9, ZC2HC1C, ZCCHC14, ZCCHC17, ZCCHC2, ZEB1, ZFAND1, ZFP92, ZIK1, ZKSCAN8, ZMIZ2, ZNF221, ZNF25, ZNF433, ZNF484, ZNF544, ZNF574, ZNF587B, ZNF682, ZNF704, ZNF707, ZNF711, ZNF718, ZNF730, ZNF761, ZNF91, ZSCAN5A
Column: jciinsight-9-168988-s061.xlsx-Sheet1-Gene_14

Genes (445): AARS1, ABCB9, ABCC8, ACAT2, ACOX3, ACSM3, ACVR2B, ADAM15, ADAT2, ADCY10, ADCY3, ADCY6, ADM2, AFF3, AFG2B, AGR3, AK9, AKR1C3, AKT1S1, ALDH1A3, ALG8, ANKRD13C, ANKRD44, ANKRD6, ANO4, ANPEP, AP4M1, AQP11, ARF5, ARL14EP, ARMH4, ATP1A2, ATP8A2, ATRN, ATXN7L2, AXDND1, AXIN1, B3GALT9, BACH2, BAP1, BATF3, BCAS2, BEND5, BET1, BEX2, BLOC1S4, BMF, BMP2, BRD7, BRINP2, BTNL8, C10orf95, C2, C20orf204, C2CD4B, C4orf36, C7orf25, CA7, CACTIN, CASTOR2, CATSPERG, CCDC12, CCDC127, CCDC152, CCDC167, CCDC50, CCL18, CCT6A, CD19, CD40LG, CDH17, CDHR3, CDK11A, CELF6, CENPS-CORT, CERCAM, CETN2, CGGBP1, CHAC2, CHD8, CHEK2, CHRNE, CIRSR, CLCN6, CLEC10A, CLEC11A, CLIC1, CLNS1A, CMBL, CMPK2, CNOT12, CNOT8, CNTNAP1, COA3, COG8, COL19A1, COMMD10, COMTD1, COPS3, COPS4, COQ5, CRISPLD1, CRTC1, CRYL1, CSDC2, CSMD2, CST3, CTDNEP1, CTNNA1, CTNNAL1, CUL1, CXCL11, CXCL13, CXCR3, CYP2D6, DACH1, DCTN6, DDB1, DDX54, DIPK2B, DNAAF10, DNAJB1, DNPH1, DOC2B, DOK6, DOLK, DPF2, DSG4, DTD2, EAF2, ECI2, EDF1, EDRF1, EEF2K, EIF1AX, EIF4EBP2, EIF6, EIPR1, ENHO, ENTPD5, EPHA2, ERCC2, ERH, ERLN, EVI2A, FAM149A, FANK1, FBXO28, FEN1, FGF9, FHL2, FIGN, FKBP1B, FN3KRP, FOXM1, FOXN3, FOXO4, FPR3, FRMD3, FZD4, GALE, GARIN1A, GAS2L1, GCC1, GCNT3, GIMAP6, GJB5, GNAT2, GP9, GPR107, GPR137C, GPR153, GPR85, GPX7, GRIN1, GRK2, GRK6, GRM7, H4C15, HK1, HLA-DOB, HOXA6, HPGD, HS3ST6, HSP90B1, HTT, HYAL1, IDH2, IFI16, IFI35, IL17REL, IL1A, IL2RB, IL9R, INPP4B, INTS12, JAGN1, KAT14, KCNE3, KCNG1, KIAA1143, KIAA1328, KIF20B, KLHL22, KLHL3, KYNU, LAMB3, LAMP3, LDB3, LDLRAP1, LHFPL4, LMTK3, LPAR3, LRRC36, LRRC4B, LRRC75A, LRRC75B, LRRTM1, LSAMP, LST1, LTO1, MARK4, MCM9, MED1, MED26, METTL25, MFSD6L, MMP24OS, MOB3C, MORF4L1, MPLKIP, MRPL11, MRPL12, MRPL23, MT1F, MTCL3, MUC5B, MZB1, N4BP1, NAALADL2, NAGS, NAPEPLD, NCK2, NCOA5, NDUFA12, NDUFAF5, NDUFB6, NELL1, NEXMIF, NFYA, NIN, NIPAL2, NME1, NME5, NMT1, NOP16, NPEPL1, NRXN1, NRXN2, NSMF, NXPE1, OAZ2, OR2A42, ORC1, ORMDL2, OTC, OXCT1, PARP10, PCNP, PDE1A, PDLIM5, PGAM1, PGCKA1, PGF, PHACTR3, PHLPP2, PJVK, PKHD1, PLAA, PLAG1, PLCB2, PLPPR1, PLXNA3, PLXNB1, POLA2, POLH, POLI, POLM, POLR2J2, POMT1, POMT2, PRR29, PRRG2, PSAT1, PTPRB, PTPRE, PTPRH, RAB10, RAB25, RAB4A, RABGEF1, RAD21, RARRES1, RASA3, RASGRP1, RC3H1, RDX, REXO2, RGPD3, RGPD6, RGS7BP, RHOG, RMND1, RNF19B, RNH1, RPIA, RPL18, RPL27A, RPL9, RPS10, RPS6KA6, RRM1, RSPO2, RTL8C, RUMY1, RUNDC3A, RWDD4, SACS, SCG2, SCGB2A1, SCUBE1, SDK2, SEC23IP, SEC61A1, SELENOF, SEMA3B, SEMA3C, SERGEF, SETD3, SFRP2, SH2D1B, SHC2, SIGLEC14, SIGLEC15, SIL1, SIRT4, SLA2, SLC15A3, SLC22A4, SLC25A35, SLC25A6, SLC38A12, SLC39A3, SLC39A6, SLC44A1, SLC5A10, SLCO1B3, SLCO2B1, SMAD3, SMARCD1, SMIM10L2A, SNAP23, SNRNP40, SNX24, SNX27, SNX32, SNX8, SP100, SPAAR, SPAG7, SPTLC1, SRSF10, SSBP4, STAT1, STX2, STX8, SULT1C2, SUSD3, SWSAP1, SYNC, SYP, SYT12, TAGLN2, TAOK1, TBC1D32, TCP11L1, TDG, TEX30, THSD4, TIMM23B, TJAP1, TLR4, TM2D2, TM4SF4, TM9SF3, TMC1, TMEM106A, TMEM117, TMEM14A, TMEM164, TMEM165, TMEM191B, TMEM192, TMEM198, TMEM38A, TMEM64, TMEM79, TMIGD2, TNF, TNFSF4, TOP3B, TP53I13, TPRG1, TRIM14, TRIM23, TRIM38, TRMT1L, TSLIG3C, TSPAN13, TSPAN31, TSPO, TWSG1, TXNL4B, TXNRD3, UBE2J2, USP15, USP44, UTRN, VGLL4, VMA22, VMO1, VPS35L, WDR44, YWHAZ, ZNF33B, ZNF428, ZNF558, ZNF575, ZNF624, ZNF66, ZNF660, ZNF664, ZNF677, ZNF684, ZNF740
Column: jciinsight-9-168988-s061.xlsx-Sheet1-Gene_15

Genes (447): ABCC9, ABHD1, ABHD10, ABHD14B, ACOT11, ACTR2, ADNP, ADRA2A, AGL, AIDA, AKAP3, AKAP7, AKR1C2, ALDOC, ALOX5, ALOX5AP, ALPL, ANKIB1, ANXA7, AP2M1, APBB2, APOBEC2, ARGLU1, ARHGAP10, ARHGEF2, ARL5A, ARNT2, ASPNAT, ATF5, ATP10A, ATP8A1, ATRX, B3GNT2, B4GALT7, BEGAIN, BIN3, BLTP2, BNIP5, BRD10, BROX, BST2, BTBD18, C11orf65, C11orf68, C1QTNF7, C2orf15, C4orf46, C8G, C9orf85, CA12, CACNB1, CBLB, CC2D1A, CCDC154, CCDC200, CCDC34, CD2AP, CD84, CDC42EP4, CDC73, CDH6, CDK19, CEBPA, CECR2, CELF1, CEP104, CEP19, CEP295, CFAP54, CHRM1, CHST5, CLDN8, CLTA, CNIH1, CNIH3, CNKSR1, CNRIP1, CNTRL, COG1, COPS8, COQ8B, CORO2B, COX15, CPED1, CRAT, CSKMT, CTCF, CTTNBP2NL, CXCR4, CYB5R1, CYP19A1, CYP4F3, DAPK1, DBP, DCAF7, DCXR, DECR2, DENND1B, DICER1, DMAC2, DNAH17, DNAJB9, DNAL1, DNTTIP1, DSTN, EARS2, ECM2, ECSCR, EFEMP2, EFNA2, EIF3E, ELMOD3, EPHA7, EPHB2, ESR2, EXOC1, F5, F8, FAM111B, FAM131B, FAM167B, FAM222A, FAR2, FAT4, FAU, FCSK, FEV, FGF2, FGFR4, FHIP1A, FHL5, FIP1L1, FLII, FLYWCH2, FMO4, FUS, GAR1, GAREM1, GCA, GET4, GFOD2, GFRA1, GIGYF1, GIMAP5, GLI3, GLMN, GLRX2, GNG7, GOSR1, GRIP2, H2BC9, H3C2, H4C14, H4C2, H4C8, HBP1, HCFC2, HCLS1, HDAC7, HECA, HLA-C, HSFX2, HSPA14, HTR2B, ICA1L, IDUA, IFITM2, IFNGR2, IFT46, IMPG1, INCENP, INPP4A, INTS8, INTU, ITLN2, ITPR2, KALRN, KATNB1, KCNAB1, KCNJ14, KCNK5, KCTD10, KDM1A, KIF12, KIF18A, KLF13, KMT2C, KNDC1, KPNA1, KRT7, LARP6, LDHAL6B, LETMD1, LRRC1, LRRC7, LSR, LYL1, LYPD6, LYRM4, LZTFL1, MACO1, MACROH2A1, MAFG, MAP3K8, MAP3K9, MAPK11, MAPK1IP1L, MAST2, MBOAT1, MED21, METTL13, METTL3, MICU3, MIPOL1, MIS12, MIS18BP1, MKS1, MMACHC, MOSPD3, MROH6, MRPL17, MRPL22, MRPL27, MRPS10, MRRF, MSL3, MT-ND4, MT1G, MTFR2, MTG1, MYBBP1A, MYLK, MYO15B, MYO1F, NAA40, NAGA, NAGPA, NDUFAF3, NDUFAF8, NDUFB2, NHLRC3, NKD2, NOCT, NOP10, NRIP2, NSD1, NT5C, NTRK3, NTS, NXN, OFD1, OLFML1, OR10A2, PANK3, PCGF3, PDGFD, PDK1, PDZD11, PEAK3, PFDN1, PFKFB3, PGM5, PHF10, PHF5A, PHTF1, PIGW, PIP5K1A, PKP4, PLA2G3, PLA2G7, PLCD3, PLEKHF2, POP4, PORCN, PPIP5K1, PPP1R1B, PPP1R7, PROB1, PROSER2, PRPF19, PRR16, PSMD10, PSME2, PTGFR, PTPN11, PTPRR, PUF60, PYGO2, QNG1, RAB30, RAC1, RBFOX2, RBM20, RCAN3, RFFL, RFX2, RGCC, RGS22, RGS5, RND3, RNF126, RNF133, RNF157, RPAIN, RPL10L, RPL23A, RPL26L1, RPL27, RPL36A, RPUSD3, RXFP4, SACK1A, SAXO6, SBNO1, SCN11A, SDS, SEC24B, SELENOO, SELENOW, SERF1A, SETX, SFT2D1, SH3BGRL, SHPK, SIAH2, SIK2, SIPA1, SIRT1, SKIC2, SLAMF1, SLC10A3, SLC25A18, SLC25A48, SLC2A1, SLC35A1, SLC35F5, SLC3A2, SLC40A1, SMARCA1, SMARCA2, SMIM19, SMIM33, SMUG1, SNAI2, SNCG, SNPH, SP140, SP2, SPAG9, SPIDR, SPINK1, SPMIP4, SPOP, SPRY3, SRRT, SRSF6, SRSF8, SSH3, ST20-MTHFS, ST3GAL3, STAM, STK17B, STOML2, TACSTD2, TAF1, TAPBPL, TBC1D25, TERF2IP, TFRC, THBD, THY1, TIGAR, TIMM21, TLCD1, TLE3, TMEM101, TMEM123, TMEM200B, TMEM26, TMEM35B, TMEM41B, TMPRSS13, TNFRSF10D, TNFRSF19, TNFRSF25, TNFSF14, TNK1, TOMM20, TOR3A, TPD52L1, TPPP, TPSB2, TRABD2A, TRAK1, TRAM1L1, TRAPPC5, TRPM4, TSEN2, TTBK2, TTC9, TUSC3, TUT1, TVP23C, UBAP2L, UBE4B, UCHL3, ULK1, USP33, UTS2R, UVSSA, VAV1, VAV2, VAV3, VPS18, VPS33B, VSIR, WASHC4, WNK4, WNT3, XBP1, XRCC2, YARS1, YIPF2, YRDC, YWHAH, ZBED8L, ZBTB33, ZC3H11A, ZDHHC20, ZEB2, ZFAND3, ZFP1, ZFP30, ZNF223, ZNF226, ZNF275, ZNF343, ZNF584, ZNF586, ZNF618, ZNF658, ZNF692, ZNF701, ZNF71, ZNF780A, ZNF845, ZXDB
Column: jciinsight-9-168988-s061.xlsx-Sheet1-Gene_16

Genes (449): AAGAB, ABCB6, ABRAXAS2, ACYP1, ADAM22, ADAMTS10, ADGRE1, ADGRG7, ADORA1, ADRA2B, AFMID, AGAP3, AGGF1, AHCTF1, AK2, AKAP13, AKIRIN1, AKR1B10, AKTIP, ALAS1, ALKBH2, ALOX15B, AMBRA1, AMDHD2, ANKRD29, ANKS4B, APC2, APPL2, AQP12B, ARHGAP18, ARHGAP30, ARHGEF12, ARMC6, ARMCX5-GPRASP2, ARPIN, ASL, ASXL2, ASXL3, ATOSB, ATP6V1C1, B3GALNT1, B3GALT4, B4GALT4, BAHD1, BAIAP2, BBC3, BBLN, BCL2, BCL2L1, BEX1, BNIP3, BOLA2, BPNT1, BRINP3, BTLA, BTNL9, C14orf119, C2orf92, C3orf85, C5, C8orf33, CAMLG, CAND1, CARD10, CASS4, CAVIN1, CAVIN3, CCDC25, CCNG1, CCNJL, CCT8, CD37, CD59, CDC50A, CDCP1, CDR2L, CELSR1, CENPN, CHAD, CHADL, CHCHD3, CHD6, CHMP4A, CLCC1, CLEC18B, CLEC18C, CLSTN3, CLTCL1, CNOT9, COIL, COL1A1, COL4A2, CPT1A, CRKL, CROCC, CRYAB, CRYBB2, CSF1R, CSTF2, CTNS, CTSK, CTSS, CX3CL1, CYB561D2, CYP4V2, DAO, DCAF12, DCAF5, DCTD, DDIAS, DHFR2, DIRAS1, DLG4, DMRT2, DNAJA2, DNAJC10, DNASE1L3, DOCK10, DPH7, DTHD1, DUOX1, DUS1L, DUSP23, EGR1, EIF2B5, EIF3J, ENPP4, EPN1, EPPK1, ESR1, ETV3, EXOSC9, EXTL3, FABP4, FADS1, FAHD2A, FAIM2, FAM110B, FAM181B, FAM78A, FANCI, FKBP2, FNTA, FTH1, FXYD6, FZD2, GABPA, GABRR2, GAMT, GFPT2, GINM1, GK, GLTP, GLYATL1, GNPNAT1, GOLGA8O, GPATCH4, GPR157, GPR183, GSE1, GTF2E1, GTF2H4, H2BC18, H3C4, H4C1, H4C11, HACD1, HACL2, HADH, HAUS1, HECTD4, HGS, HOXB5, HS6ST1, HSCB, HSD3B7, HSPA5, IARS1, IGF2BP3, IGHMBP2, IL6ST, IMPDH2, IRF4, IRF6, ITPKB, ITPR1, ITPR3, JOSD2, KCNJ5, KCNK2, KCNMB2, KIF1A, KLHDC1, KLHL36, KRT15, KSR1, L3MBTL3, LAMA2, LDHB, LDLRAD3, LEFTY1, LETM1, LILRA5, LILRB4, LOC102723996, LONRF3, LPAR6, LRP1, LRP3, LYPD1, MACIR, MAIP1, MCRIP2, MDH1, MEF2A, MIER3, MIPEP, MKI67, MMP10, MOBP, MPC1, MPG, MPZL3, MRPL13, MRPL40, MRPS30, MTF1, MUC13, MYL6, MYO5C, NAA10, NAA60, NBPF15, NBR1, NDST2, NDUFB11, NECTIN3, NF1, NFE2L3, NIPA1, NIT2, NNAT, NPAS3, NPIPB15, NPY4R, NPY5R, NQO1, NR2F6, NRARP, NSFL1C, NUDT4B, NUDT9, NUMA1, NUMB, NUP85, NUTM1, OLFML3, OSBP2, OTUD7A, PABPC1L, PAFAH1B1, PAFAH2, PAIP2B, PALD1, PAN3, PAPPA2, PAXBP1, PCDH11X, PCDHA3, PCSK2, PDE6D, PDGFB, PDIK1L, PEBP1, PECR, PERP, PGD, PHGR1, PHKG1, PHLDB1, PIGP, PIWIL4, PLA2G4D, PLAGL1, PLCB3, PLEKHG2, PLEKHG7, PLIN4, PMVK, PNMA1, PNO1, POLG2, POLL, POLR2D, PON3, POU6F1, PPL, PPOX, PPP1R14C, PPP1R16B, PRDM15, PRPF3, PRPF4, PRRT2, PRRX2, PSMA6, PSMB2, PSMD5, PTPA, PTPN23, PTPRC, PTPRCAP, PTPRJ, QRICH1, RAB39B, RAB3C, RALGDS, RANBP17, RANBP9, RAP1GAP2, RAPGEF1, RAPGEFL1, RARG, RASEF, RASSF8, RBM10, RBP4, RFX6, RGS1, RIF1, RMI1, RNF38, RPL22L1, RPL34, RRP7A, RRP9, SCARB1, SDHAF1, SEC31A, SECISBP2, SFMBT1, SFPQ, SH2D3A, SH3PXD2A, SH3TC1, SHISA3, SHLD3, SHROOM1, SHROOM4, SLC10A1, SLC1A3, SLC1A7, SLC25A15, SLC25A32, SLC44A3, SLC52A3, SLC6A4, SLC9A3, SMIM13, SMPD1, SMPDL3A, SMU1, SNCAIP, SNX14, SNX30, SNX6, SP5, SPEG, SPRY1, STK11, STK3, STRIP2, SYNE4, TAB3, TAF15, TANGO2, TAS2R4, TBC1D22B, TBCC, TBCE, TBX10, TET2, THAP9, THUMPD2, TLR9, TMCO4, TMEM168, TMEM242, TMEM256, TMEM267, TMPRSS2, TNFRSF17, TNIK, TOP2A, TPM3, TRAM1, TRIM41, TRIM65, TRIP6, TRMT10B, TSG101, TSPAN12, TSPAN2, TSPAN4, TSPAN9, TTC33, TUBA1C, TUBA8, UBE2K, UBE2L6, UBE2M, UBXN2A, UBXN8, UGT1A3, USP2, USP40, UTP23, VIL1, VPREB3, VPS29, WASL, WDR1, WDR12, XPO4, YIPF4, YIPF5, ZBED1, ZCCHC8, ZFYVE28, ZHX1-C8orf76, ZNF174, ZNF175, ZNF20, ZNF324, ZNF324B, ZNF347, ZNF383, ZNF423, ZNF451, ZNF490, ZNF529, ZNF536, ZNF551, ZNF57, ZNF580, ZNF79, ZNF816-ZNF321P, ZNF827, ZNHIT2
Column: jciinsight-9-168988-s061.xlsx-Sheet1-Gene_17

Genes (446): AADAC, AAMDC, AATF, ACTR1B, ACTR3B, ADAMTS5, ADIPOR1, AFF2, AHRR, AJAP1, AKAP11, ALDH3A2, AMH, ANGPT2, ANGPTL1, ANKLE2, AP3M1, APBA1, APBA3, APEH, APOO, ARFGAP2, ARL4C, ARMCX4, ASPM, ASPN, ATAD5, ATMIN, ATP2A3, ATP2B4, AVPR2, AZGP1, B9D2, BACH1, BAZ1A, BBS2, BCAT1, BCL7C, BCORL1, BEX3, BEX5, BFSP1, BNC2, BNIPL, BRD3, BRPF1, BTBD1, C16orf86, C1orf115, C2CD2L, CAMK2N1, CAPN10, CCDC141, CCDC86, CCL21, CD80, CDAN1, CDC25C, CDC42BPA, CDC42EP2, CDH23, CDK8, CDKN3, CES3, CFAP251, CFTR, CHMP1A, CHPF2, CHST9, CLCN5, CLDN1, CLSPN, CMAS, COX16, CPD, CRYZ, CSMD3, CTPS1, CTSC, CXCL14, CYB561, DBF4B, DCAF15, DCTN5, DDX42, DEGS2, DENND3, DEXI, DGCR2, DGKQ, DHODH, DHX35, DIABLO, DLEU7, DNAAF9, DNAH9, DNAJC13, DPCD, DRAM1, DROSHA, DSP, DUSP1, DVL3, DXO, EGLN3, ELF4, ELOVL5, ELOVL6, EMC9, EMILIN3, EML3, ENPP1, ERICH1, ERMARD, ERP29, ESPL1, EVA1C, F8A2, FAM193B, FAM204A, FAM53B, FAM86B1, FBXO34, FBXW10B, FCHSD1, FEM1A, FIZ1, FKBP4, FKRP, FLNA, FLT1, FNDC10, FTL, FXR1, FXYD2, GADD45GIP1, GAL3ST1, GALNT13, GEMIN8, GMPPA, GNRH1, GON4L, GPAT2, GPC2, GPR108, GPR137, GPX1, GRINA, GRK3, GRM8, GRPEL1, GSN, GSTM3, GYPC, H2AC17, H4C4, HAS2, HBA1, HDDC2, HDLBP, HEXIM1, HLA-DMB, HM13, HNRNPA3, HNRNPUL2, HOOK3, HOXA10, HOXA13, HRC, HSD3B2, HSPB3, IFNGR1, IGFBP2, IKZF4, IL15, IL21, IL4R, INAFM2, INPP5K, IRGQ, ISG20, ITGAV, ITGB8, ITPRID1, ITPRIPL1, JMJD1C, JRKL, KCNAB2, KCNT2, KIF27, KLF12, LACTB, LEAP2, LGALSL, LIMA1, LMO3, LOC114841035, LRRC27, LRRC61, LSS, LXN, MAD2L1BP, MAGOH, MARCHF6, MBIP, MCF2L2, MCM2, MED19, MEP1B, METTL15, METTL26, MFAP3L, MIF4GD, MKLN1, MMP11, MPHOSPH10, MPHOSPH6, MRAP2, MRPL10, MRPL53, MRPS17, MRPS21, MRPS27, MRPS33, MS4A12, MTMR11, N4BP2, NACC2, NAV1, NBL1, NDOR1, NDUFS4, NEB, NEIL2, NEK8, NLRC5, NOL11, NPC2, NPIPA3, NPTXR, NR3C2, NRBP2, NRROS, NUDT13, NUF2, NUP188, NUP62, ODF2L, OGG1, OTUD6B, P3H1, PABPC4L, PALM2AKAP2, PAPSS1, PAQR4, PARP8, PBRM1, PCYT2, PDCD4, PDE12, PDIA2, PEAK1, PFKM, PHF23, PHLDB2, PI4KB, PIGO, PIMREG, PIN4, PITPNM2, PKNOX2, PLEK, PLEKHG4, PLEKHM3, PLPPR4, PLS1, PLVAP, PNKD, POLR2G, PPIC, PPM1L, PRDM10, PRKAR2B, PRMT2IP, PRR15, PSME3, PTGES3L-AARSD1, PTMA, PTPMT1, QTMAN, RAB14, RAB1A, RAB23, RAB2A, RAB3D, RAB5B, RAD17, RAD51D, RAD54L, RAD9A, RANBP10, RAPGEF5, RARA, RB1, RBM44, RBM47, RELL2, RELN, RFNG, RHOV, RNF43, RPL35A, RPS10-NUDT3, RPS15, RTEL1, RUMY4, SALL4, SCPEP1, SDR16C5, SECTM1, SEMA4D, SENP6, SERPINA1, SFXN4, SH2B3, SH3BGRL3, SLC12A9, SLC16A10, SLC18B1, SLC25A40, SLC25A51, SLC27A3, SLC36A4, SLC39A11, SLC4A4, SLC66A3, SLC6A20, SLC7A11, SLC8A3, SLIT1, SMCO4, SMN1, SMOC1, SNORC, SNRPG, SPC25, SPEN, SPOCD1, SPRTN, SSPN, ST3GAL2, ST6GALNAC5, STAT5A, STRA6, SYDE1, SYT13, SYT15, SYTL2, TAF13, TAF1C, TALDO1, TATDN1, TCHP, TCTN2, TESMIN, TEX11, TEX2, TFE3, TFR2, TICRR, TMC6, TMEM176B, TMEM201, TMEM238L, TMEM252, TMEM87B, TMEM94, TMOD2, TNFAIP3, TNFRSF12A, TNFRSF1A, TOMM22, TOP6BL, TOX2, TP53INP1, TRAF5, TRAPPC11, TREH, TSPAN11, TSSC4, TTC4, TUBB2A, TUBG2, UBA5, UBAC2, UBFD1, UCP2, UNC119, UNG, UROD, USF2, USP20, USP30, USP36, USP37, VAMP1, VEPH1, VMA21, VPS13B, VSIG1, VWA2, WASHC1, WDR89, WWC1, ZBED5, ZBTB10, ZBTB14, ZBTB4, ZBTB44, ZC3H7B, ZDHHC21, ZDHHC7, ZKSCAN2, ZMAT5, ZMYM3, ZNF232, ZNF354A, ZNF358, ZNF416, ZNF418, ZNF444, ZNF497, ZNF519, ZNF528, ZNF564, ZNF568, ZNF585B, ZNF654, ZNF669, ZNF672, ZNF697, ZNF805, ZNF865, ZNF888, ZSCAN22, ZSCAN26
Column: jciinsight-9-168988-s061.xlsx-Sheet1-Gene_18

Paper: PMC10967393 (part 3 of 5)
